Paper: PMC7933219
Gene lists read by software from the paper's tables and supplementary files (Rummagene). Names were converted to human gene symbols, whatever the organism studied; row order is not kept.

Column: fcell-09-604038.nxml--Gene_symbol
Caption: TRIB1, GRPR, and MLLT11 and lncRNAs (n339695, n378130, and n410438) in the tumor–endothelium interaction (**Table 4**)  Top 10 differential mRNAs or lncRNAs between the TC–EC model and ECPRKAA2NLGN4Xn339695ST6GALNAC3DGAT1TRIB1GRPRMLLT11n378130n410438
Genes (17): MGAT4A, ADGRF5, KIT, TEK, TNFSF18, ABCA6, F2RL2, ZNF521, CAVIN2, BMX, CFAP54, SULT1B1, CFI, TCEAL8, CALCRL, SAMD9L, LYVE1

Column: fcell-09-604038.nxml--mRNA
Genes (10): PIK3CG, XPOT, PARP1, PRKAA2, PHGDH, HSPH1, HSPA9, HSPD1, MYC, KIT

Column: fcell-09-604038.nxml--mRNA_lncRNA
Genes (7): DGAT1, TRIB1, GRPR, PRKAA2, NLGN4X, ST6GALNAC3, MLLT11
